Paper: PMC8452540 (part 3 of 4)
Source: Rummagene, which extracts columns of genes from supplementary tables. Genes are given as human symbols even where the study used another organism, and not in the table's order.

Column: mmc2.xlsx-Table_S3-Unnamed_21
Genes (2328): NAP1L3 PRKG2 KLK14 FFAR1 DNAAF6 CCNF NPTX1 B4GALNT2 GPRASP1 DGKB NHS ARHGAP24 ROPN1L MEP1B IL15RA PID1 VRTN CCL25 SLCO2B1 TRPC4 SLC4A5 PDGFRA MAMLD1 MAP3K7CL PAX4 ANO7 AKAP19 EPB42 TRPM5 NKAIN2 HLA-DMB AHSG TNNT1 ADCYAP1 TMOD1 STAMBPL1 EPHB3 CLEC2A SPSB2 UNC5CL HHLA2 SDK2 AGXT H2BC11 ADGRB1 RHOBTB3 RIMS4 EAF2 ROS1 BEST1 DYDC2 CA3 AVP NCOR2 PDE8B ENKUR SYT17 SCN2B PLK1 AFAP1L2 FAS KIF4A CFAP144 RAB27B RNASE4 IGSF5 SRY AQP3 TMPRSS13 SPATA13 VSIG10L UBE2C NR4A3 CDHR2 PTPRR SHISA6 CDH23 GOPC SLC30A8 F10 GPC5 PBK DGKK FGF19 PRDM14 INPP5D TMEM63C CHRM2 LAMA2 CDIN1 SLC43A1 MGAT3 UPK3B SKA1 WSCD1 SIRT4 DLX1 EPYC ERCC6L HOXB3 PROZ TTLL9 NBEAL2 ANKS1B MMP1 LINGO2 SPC24 IRAK3 CCL4 IQGAP2 DNAH7 FRMD4B TUBA4A GPR132 WEE2 CAMK1G CEACAM6 PRR18 STXBP6 SLC6A3 BATF3 GUCY2C EFHC2 MAST4 STAC2 KCNN2 NFASC KCNN1 COL1A1 APOH ZNF286A SCLT1 PLN MX2 ASIC2 PGBD5 PTPN5 L1CAM MLXIPL PLPPR1 SLC22A6 UNC13C TMPRSS4 MUC13 C10orf95 NEDD4 CFAP107 ANKRD53 HOXB7 TNR RIPOR3 GJA3 TIGD3 SPRED2 FGA PRC1 ENPP2 FAM135B CEP15 KLHL29 RGS9 PLAAT4 TACC3 EDN3 AGTR2 UNC45B MESP1 TLX2 FGF20 LIMCH1 CPA6 ACY3 PLD6 SYTL4 GAS7 OLFM3 ACVRL1 ALOX15 FAM78B ADARB2 SLC4A11 GPR35 GFPT2 CACNA1A ALOX15B SYNE3 CLRN3 VGLL2 CCDC40 PCDHGB4 LTF CELF3 SLC39A8 SHROOM4 SLC15A1 MYBL2 EGFR ZNF630 STRA6 DPYD NECTIN4 CTNNA3 PCDHGB7 RBM47 FAM47E CARD6 GPR19 MLPH TMEM255A ADGRG1 TPX2 ENOX1 CPN2 UPP1 GCAT HROB KRT17 NPNT ENPP7 SRPX E2F8 DMD MSX2 CALML4 MCC GPR6 GUCA1B PXMP4 SHC4 CLDN16 GABRA5 GBA3 ALDOB CDKN3 GCOM1 PI16 JPH4 PCDH11Y FGB CLDN1 BOLL GLP1R LIX1L KCNJ5 PALMD ABCC4 HYDIN TMT1A DSC3 GRIP2 ITPRIP THPO ODAD2 CAT CA8 CAPN8 GALR3 ITGAL SCARA3 ENO2 LRTM2 MCM5 GAS1 KLRF2 BARX2 TMEM40 B3GNT6 ARX RTKN2 CMA1 ADAMTS3 FAM20C KIF18B NTM KRTAP5-2 GABRB3 FAM20A CRYL1 RARRES2 INSM1 TCN1 IRF8 CIT SERPINE3 MPP2 VWCE ASTN1 CYP2C18 CEACAM19 C2orf72 RUBCNL PLAC1 TNFSF13B CHAF1A HMGCLL1 KCTD14 ARID3C MAP3K5 DEPP1 ABHD3 DNAH1 TP63 PTPRD CAMSAP3 ADCY10 TMEM132E HAL CLEC14A ETV4 SRGAP2 C21orf58 TMEM63A PRDM8 LRRC71 DQX1 IGFBPL1 HGD GSG1L GPR142 MUC5B CFAP96 PAX5 NRXN3 GLYCTK FAM111B PRUNE2 ADGRL3 PTPRN2 KCND3 HLA-DOA ALPK1 SACK1F MAP6 HAO2 PCDHGC4 SLC5A9 VTN RIMS2 ACAN FFAR2 CCNA1 ODAD1 FOXP2 CDCA8 CFH MMP28 AQP10 JCAD FABP1 HMMR PHF19 APPL2 AQP4 PCLAF FZD5 KREMEN2 ADAMTSL4 KCTD8 KLHL35 RAI2 BRIP1 SPAG8 FAM171B CES4A FHAD1 SERPIND1 PTP4A1 TEK PAX6 SPP1 DLGAP1 HHIP SQOR MMP24 SIM1 ESAM SULF1 PRND EN2 SYP HNF1B NDRG1 TRIM6 GALP UPK1B TMEM184A FXYD5 HAVCR2 PDE10A MT1G GPBAR1 ECEL1 MSC TG DDIAS GRPR GPR155 NEUROG1 CDX2 GLI2 GLB1 ZFP42 TEKT1 MMP14 CDCA3 PACSIN1 ARHGAP9 PPP1R14A COL8A2 TMEM65 CALHM3 MEIG1 PZP OTX2 ORM2 UGT3A1 DNAH12 ARHGEF28 PPP2R2B FFAR4 FBP1 SMAD6 TSPYL5 BUB1B BAIAP3 USH1G TMEM215 TNFSF10 ASCL5 GDA KANK1 HCAR2 SEMA3F UROC1 ZNF135 SH3GL3 CDKN1A APCDD1L CGA LGR5 IL1R1 MR1 COL28A1 ARHGAP11B NPY5R URAD CACNA1F MARCHF3 CACNA1G LCN15 NUSAP1 CYP2C19 GJA4 SCGB1A1 CENPI GTSE1 CENPK HNMT SLITRK5 SLC28A1 ZMYND10 GCGR FAM149A WDR49 PCSK9 VWDE LGSN HEY2 BMERB1 RASL12 NDNF STON2 CFAP54 KCNH3 NIPAL2 SOX30 CCL20 VIL1 GASK1A SYNDIG1L RGS2 ARL14 PCDH17 CHRNB4 LTK ACTA1 TCF21 FMOD TK1 CHST13 SCG5 BLM SHD C7 SERTAD4 SVOPL CRMP1 PPP1R1A ADGRB3 ZNF439 LHX9 B4GALT4 WNT7B UNC5D TSHZ1 IL32 PAH NLRP3 PLA2G1B DEFA6 B3GALT1 SLC10A4 SLC44A3 COL25A1 TENM4 TULP2 PITX2 DERL3 CLCN4 MAEL KCNK3 CIMIP2A HTRA3 NR5A2 ITPR1 KCNQ2 MYBPC1 CASQ1 RBP4 KCNAB3 UPK1A CDKL5 AGT RSPO4 ADRA2C SLC17A9 FAM81B GLI3 SLN PRLHR CLMP AKR1C2 SEC14L2 CLDN2 LSAMP EFCAB12 HLA-DQB1 NEURL3 C2CD4B NEBL CHD3 TM4SF5 TBX10 KIF18A ZEB2 CD300A KCND2 HPD PIK3AP1 CACNG3 LTBP4 PRSS35 SLC25A47 FXYD1 ANKRD22 HAPLN2 MFAP3L JCHAIN SUCNR1 TNFAIP8 PROKR1 IGFL4 GNRH2 PPP1R3A APOBEC2 ACTR6 RAB33A TRPM3 APOC1 KHDC3L CD34 BNC1 NFATC4 ZNF382 NLRP12 CDH6 RDH16 SPAG6 RXFP1 CELA3B PRXL2C HASPIN LBX2 ALX1 KLRG2 FANCI HOXB9 RGS11 MYOM3 CDH13 SLC18A2 RASA4 DEFB1 FAIM2 SLC6A15 PAPLN ATP6V0A4 AXIN2 GPR158 NPPB HAVCR1 ADAMTS6 ST3GAL3 LYZ AQP7 FTL NOCT FILIP1L SNCAIP FLRT2 GIPC2 SPAG1 SPAG17 ADGB NRTN BMP5 MANSC1 KIF20A DLK1 GBP4 LCN2 ZFPM2 CASKIN2 CENPN EPHA3 PDPN UNC93A ADH1B APOA4 LOX IFITM10 CD1D LRRN4CL PMM1 MS4A8 IGSF21 CXCL16 SPRR2E CCDC68 SPATA17 MAGEB17 ATP2B2 CD8B CFAP161 SIGLEC11 SLC6A13 SOX6 FAP MGAM HSD17B2 FBLN2 CYTL1 F7 DCLK3 SLC28A2 ADORA1 SORBS2 KCTD12 KANK2 RNF157 NEFM ZNF469 FER1L5 STRC TMPRSS2 DEPDC1B PADI1 TMEM161B ITLN2 MBOAT1 MPPED2 TMEM200A FAM110B CEP55 NRARP SLC17A4 GRB14 IL23R CIDEC CFAP95 NID2 ADCY1 CENPM JAM2 STUM SPTSSB PDE4B TRIL HMSD SERPINF2 MCTP2 C2CD4A NCAPH EPCAM BCL11B SVIL BST2 HTATIP2 ADGRG2 DTHD1 NEUROD1 RASSF6 MSMB CDCA2 CENPE PRKCA GLTPD2 SSTR3 LRRN2 SLITRK6 PHKA2 GFRA2 TMEM132D CCDC15 MYH11 SOX1 CNTNAP5 C22orf42 ST6GALNAC1 GABRQ MAL CPVL FAT2 EGFL6 PRKCB GAP43 TROAP ESR1 NPR1 RAMP1 AOC2 ITGA5 GINS2 KIF23 BICDL1 GLI1 LRP2 PLBD1 SP5 IFITM1 GRM8 RNF112 TLR5 DNAH9 SCARB1 MB SH3GL2 FAM162B TMEM59L TACSTD2 CFAP90 MCTS2 PEX5L PODXL PTTG1 LURAP1L BTC PTN WFIKKN2 CCL4L1 TMTC1 DGKG FBLIM1 FGF13 ALB ERICH3 MYO7B TMEM51 ACTC1 GRIK4 KIF5A NAALAD2 PRDM6 HHEX ADH1C OXER1 TYW2 SLC16A11 HCN1 HAS1 EDAR TESK2 RAB3B FADS3 ARL4D MOG SLC9C2 AMACR SERPINA1 CLDN19 FTCD FBXO6 HMGCS2 SERPINE1 OTC HMGB3 EMILIN3 CYP2W1 SYNE1 SPEF1 SBK2 BAALC FAM50B NCBP3 TRIM63 BMP3 VEGFD NDC80 SMYD1 STC2 MKI67 ATOSA PDX1 RIMKLA CTSG SHCBP1 RTN1 FAM110D SORBS1 ACP3 APOA2 FHL2 CAMK2A SERPINB2 CFAP91 WFIKKN1 ADRA1B HERC5 ALK CADPS2 HOXB6 HMOX1 UTF1 MYH4 CAPN12 SLC15A2 CD8A CLMN ODAM MALT1 C1QTNF1 ITIH1 B3GNT3 ASF1B KCNAB2 NFIB NR0B2 GRM7 MND1 C1orf21 LZTS3 SH3RF2 ANXA4 PLD5 DDC PLPPR5 SEZ6L2 PNMA3 PLAT OIP5 TRMT9B CRH TMX4 SMPDL3A PKHD1 TMEM278 RASGEF1A ANXA13 OLFML1 ATAD2 RAX2 GP2 KCNE5 CLMB HABP2 SULT2A1 SPMIP6 UST LAD1 TCIRG1 PHEX LRRC43 APOE NNMT MDFIC ADAMTS17 BHLHE41 DISP3 SPTLC3 KISS1 SERPINB13 TRPV6 ST6GALNAC3 ICAM2 CNMD SGK2 CGN LTB SFTA2 TCP10L ZNF688 DNAJC22 CFAP157 POLE2 APOB SMTNL2 RIMS1 CCDC17 ABCC3 CHRNA1 C6orf118 SLC38A11 BCL2 LCNL1 PALD1 ABCC5 TRIM36 ZFPM1 TMEM26 ADM COL9A3 CREB3L3 VWA5B2 VSTM2A GRID2 HAND2 SPRR2F DAGLA ABCC8 AKR1B1 NCAPG2 TRIM73 PTPRQ IL20RA CSRNP3 CD83 AOAH CNTFR GCG MAD2L1 FERMT1 FAM181B PYGM ESM1 FOXC1 ZNF385B CLDN14 POLR2C BTNL9 BRINP2 KCNA3 GPR179 KLKB1 FRMPD2 CIMIP2B LEFTY1 SORCS3 SCGN GPD1 OR51E1 RASGEF1C TACR3 BMP10 WNK4 GFRA1 SEZ6L ARHGDIG B3GALT5 REN LIPC RXFP2 QNG1 IGFBP1 UGT2A3 RCSD1 BTBD17 GCH1 TNNT2 CDCA7 TBX2 LRRTM4 FGG PLXNC1 CNTN1 FOXJ3 ANPEP COL15A1 CRYGD MAG CPA4 PRDM12 MAPK15 CFAP45 SLCO2A1 SNCG RAB6C ARFGEF3 MX1 STEAP1 KL CIMIP1 HS6ST2 CEP128 ORC1 DYNLT5 HSPB8 ORM1 SULT1C4 HP XIRP1 UCN3 SERPINA10 CHDH ROBO2 FAM131C MMP25 APOA1 CHSY3 CIMAP1B CKMT2 CFAP100 WDR17 BIRC5 ANGPT4 SEMA3E GRAMD1B SLC4A4 HSPB6 KIF24 NEURL1 KIAA0319 KLHDC8A MBNL3 MICB P2RX3 TRIM50 TCF24 TM4SF4 OCLN GLRA2 BDKRB1 TCF23 ENTPD8 RCAN2 KLF15 MEIS3 PITX1 DSCC1 KY GBP6 DIPK2B CADPS NRN1 CENPU GJB1 DLGAP2 SAMD3 RAMP3 EMILIN2 HBD PPIL6 MAGI1 PPP2R2C POU2AF3 RFLNA AGMAT MLN MGAT4C GRIN2D VIPR1 SNX31 SPEG FCGR2A WEE1 C7orf57 DIPK1C GABRG3 MSTN LDB3 TGFBI CD44 NLGN1 CNNM2 LEF1 WT1 SDCBP2 KLHL30 NFKBIZ BARX1 LPIN1 RPS4Y1 NOX4 LRRC55 GIMAP4 CTSE RPP25 FRMD4A SHANK1 GDF7 FXYD7 GAPT FSTL4 TTK LAYN MYLIP RHOBTB2 RS1 ELOVL2 MYL4 GABRA1 CPLX2 KCNJ11 ACSL1 TDO2 CYP2J2 SORCS1 DNAI1 LYVE1 CRHR1 COLEC12 FAM163A LONRF2 TMEM47 KRTDAP GPR68 PRKG1 GDF10 HS3ST4 FLNC NEK2 PLAAT2 ELK3 HAS2 NCAM2 HIVEP3 RIPOR2 TNFRSF10A ASGR2 LKAAEAR1 CNR1 DLL4 BCL6B TMPRSS11E KLK12 CENPF PGPEP1 FCGR2B BUB1 PLCB1 SERPINI1 SPIB IL1B VAV1 SCG2 XG AQP2 APLNR IMPA2 CFAP276 LRFN2 GPRIN3 FGFR4 EPO MOB1B CDC6 SERPINA6 ALG1 SFRP5 POU4F1 BMP8A LEMD1 SOWAHA FAM133A ZNF93 SP8 RBP2 LYPD6B UNC5B ASCL1 TMPRSS6 GUCY1A2 CCL15 EPHA7 CFI SRRM3 ZNF300 LMO1 CYBRD1 RXRG NKX6-1 GINS3 DNAH8 MYH6 HPSE KLHL4 DNAI3 PIP4K2C PRR29 SSTR2 TMEM207 MADCAM1 PDZD7 NOL4 KCNT1 OPTC KIF19 DLGAP5 CDC45 MICAL2 ARHGAP20 LHFPL4 RSAD2 GATM PIGZ MYCT1 KIRREL1 CCR7 CER1 MARCHF4 S1PR5 PCYT2 PTGDR2 MYOCD PPEF1 HCRT NAT2 SLC18A3 MAGI2 NEIL3 CTSV CNDP1 ANKRD33 NFE2L3 CDHR1 MANBA SEZ6 CFAP73 BCAS1 KCNQ5 INS TMEM144 TMEFF1 GPX2 HGFAC PLA2R1 ONECUT2 CXCL17 LRRC17 CD244 GALNT18 TBC1D8 IDS BDKRB2 CRB3 IL10RA LPCAT2 HAAO ALKAL1 HERPUD1 RUMY2 SERPINA5 TMIE CDC25C B3GNT7 GSTA1 NFIX GRIK2 HAPLN3 UPB1 CDH22 SAMD11 HLX NCAM1 PDZK1 DAW1 CDHR3 SLA ANGEL1 CENPA HPR ANG KIF2C CADM1 FSD2 KCNB2 DCDC2 DRD5 GRIK1 OSGIN1 ERBB4 CPM RIPK4 MPV17L ELAPOR1 POMC POPDC3 TMEM151A GHRL MARCO AGTR1 S100A10 AKR1D1 GOLT1A BMPER NUAK1 SEMA6A PRR16 CCDC60 TMEM185A MAN1A1 RASL11B AGAP2 FTCDNL1 SLC45A1 PNCK LHFPL3 LYST RADX PHETA1 SLC15A4 FOS ZDHHC14 ADRB3 TRABD2B OPRK1 CPA1 GPRC5B NPAS2 SFTPD SYTL5 TRIM74 PDP1 GHR CD82 PCDHGC3 FIBIN PLPP4 GRIA1 TCF19 F2 ABCG4 GSTO2 EMP2 CHRDL2 LRRC9 CCDC18 ALPK3 KCNK17 UGT2B10 ICAM5 LLGL2 NRG3 PRSS33 PAPSS2 FER1L6 CDHR5 FBLN5 MEOX1 IFNE ITLN1 GATA2 CLSPN HSFX1 CNTN5 TMEM82 IRX3 LRRN4 GABBR2 MEX3B NAGS MFNG RBM43 PROC HPX PTGER3 SLC38A4 FAM222A REM1 OTP MGST2 CENPW DDN CLXN NIBAN1 PLAAT5 SLC25A34 SSTR1 ECT2 KCNK2 MEIS2 ARSI TNFRSF25 FGF14 PLEKHH1 ZNF488 FAM107B SERPINB1 LCN1 FCGR2C SH3KBP1 TMEM31 DTL SP6 NOS2 COL23A1 HSPA12B C8G CPED1 PRKD1 GCKR DOCK5 REG4 USP13 PDE7B PRRT4 PRR15L PPP1R14C KCNH6 IKZF1 PTPRN TGFB2 WDR72 TMEM229B LRRC4C LRRC74A DRP2 CATSPER3 PHLDB2 PKDCC JAKMIP2 CYP1A1 COL9A1 THBS2 CPS1 KANK4 DOK5 CFAP46 LRRC19 IGSF23 ZNF695 TBX22 FCRLA SLITRK3 PLCE1 ACACB PIWIL2 HMGA2 CYP2C9 LRRC10B IRX1 ARSL ISLR PAK3 CLVS1 RAB37 LOXL4 IGFN1 GALR2 SLC27A6 ST8SIA5 OTUD7A ESPL1 PPP1R42 AUNIP NKX6-3 SOX14 GPR17 DRAXIN CTSC SLC2A9 PAEP LAMP3 PTPRZ1 GSTA2 RSPO1 TRABD2A GC TAF4B TENT5B LMO4 SMPX SYBU PROS1 KCNQ3 VAT1L ABCC2 CA2 VASN ADRB1 SERPINA4 ISLR2 JHY CCDC190 RSPH1 USH1C SMLR1 TXNDC16 RFX6 SLC6A4 GRIK5 RGN BMP4 BHLHE40 SOX8 CD200R1 NXPH2 ZIC1 CHRM1 CA5A SEMA4G RAP1GAP2 VSTM2B DACT1 ANKS4B ABCG2 MYO18B PLEKHF1 HYAL1 ASPH RHOH HOXB4 GBP3 TPO APOBEC3C NDFIP1 CDON SYNPO IGFBP5 CCNB1 MRC2 A1CF NTNG1 BCO1 TNFRSF11B SLC25A21 CRTAC1 PDGFD B4GALNT3 ROR1 EGR3 SCEL TTLL10 CPA5 SLIT3 GPR141 IL1A OOSP1 BNIP5 KCNQ4 PRR11 NME8 NTN3 RNF152 ITPKA CPA2 RET PLAAT3 MYBPHL SMIM5 CFAP52 ANKRD20A1 ATP12A RAB17 ATP1A3 EID3 RBM46 SACK1D APOC3 NXPH1 CFAP77 ESR2 PARPBP RASSF5 SCN4A GPR39 PTPRT DEFA4 ALDH1A1 GPR3 FAM124B AMER3 ANGPT2 ANGPTL2 BCL2L14 SEMA6D NAT1 CLIC6 PARP10 TICRR KRT222 AADACL4 ZBBX HES2 CEP135 HOXB13 AMBP DPEP1 EPS8L3 FABP7 PPFIA3 LACC1 NEDD4L IKZF2 EXO1 BMP7 OXT NKD1 ARHGEF10L TMEM45B AKR7A3 PLK4 TFCP2L1 FOXA3 GALNT13 GMCL1 ASTL TCP11X2 ZMYND15 ANKRD29 SLC22A4 NR2F1 CTTNBP2 CCDC9B AURKB TMEM235 LRRC4B PCDHA10 CARTPT ZNF185 CCNA2 ITGB5 SPHK2 NT5E CIBAR2 MYH15 RGS20 ACBD7 IL17B DENND1C UPK3A KLHDC7A NPC1L1 CLDN18 PNOC RRM2 TMTC2 IL1R2 DLL1 VEGFC HRK CFB CCDC154 TNFSF9 MYOZ2 ITPRIPL1 SYNPR KLB SLC18A1 SLC38A5 PLPP3 APELA ZNF671 SPOCD1 CNGA3 NHSL2 PKHD1L1 FRMPD1 HEPACAM2 MAK CELA3A ALKAL2 DBNDD1 ADAMTS9 KIF14 MYO1A SLAMF7 ARHGAP11A SPTBN5 ACTN3 BEX5 SOAT2 MYO15B TBL1Y SERPINB5 TSPAN4 FLRT1 CIP2A FBXO2 RNF182 ELF5 CPNE7 ZFHX4 RAD54L SORCS2 SLC30A10 RIMBP2 KCNE4 ITIH2 RGS10 EPS15L1 ST18 HCAR1 VWF RUNX2 NQO2 GFRA3 DUSP8 TIPE3 GPX3 SLC14A2 SGCD LAMA1 FGF7 CDR2 STXBP5L TAS1R3 ADAMTSL1 PLEKHG6 RAB26 ATP6V1B1 CTHRC1 INKA2 BRCA2 GCNT3 SLC34A2 ABCC6 PVR PLAAT1 KCNH2 MCOLN3 HS3ST6 DNAH11 RADIL ISX RUMY1 EYA4 ITIH5 GBX1 TAFA3 E2F2 MUC12 CTRB2 GPR119 PDGFA KIFC1 OIT3 VXN ZNF764 FGF23 FAM167A PLCL2 ST3GAL4 PIF1 SIRPB2 RNF175 EMILIN1 CORO2B RDM1 NRXN1 AFP SLC30A2 ZNF578 CXCL11 OLFM1 BNC2 UBE2QL1 APOL4 SPARC SLC39A5 GASK1B IL33R ABHD15 DPPA2 NPFFR2 KLF6 RMI2 PCSK2 RASAL1 CPZ XRCC2 FKBP5 MTTP LRAT CNTLN GNG2 SUSD4 KIF15 IGLON5 ST6GALNAC5 EPX GSTM3 NAALADL2 HSD11B2 ASCL2 HS3ST3A1 AK5 KCNAB1 ANP32E C12orf75 GINS4 TRIM71 SKA3 ADAMTS20 TRIM46 QPCT SCT CRYBB1 SFXN5 PBX3 IQGAP3 PTGES MYOF PLSCR4 ADAM8 ZNF474 AMDHD1 FAM124A TTLL6 CCDC170 GAD2 DDIT4L SAMD5 COL7A1 PTF1A NRXN2 HGF TMEM163 SFRP2 DNAH6 SUSD2 DRC4 NKX6-2 STX1B GPRC6A ESPN VENTX ADAM12 SGO2 DRICH1 ALDH1L1 CHEK1 EFCC1 FDCSP FN1 WDR38 SAMD9 SLC34A3 SGK1 GADL1 GALNT17 ADAM33 WNT4 SGO1 SPC25 PLPPR4 PACRG DRC7 BMP1 PLXNA4 CDH18 TBX5 XKR5 NMU SLC45A2 FRMPD3 KCNK10 SLC16A9 TFAP2C CRYBA2 PTCH2 CYP27A1 C20orf202 PPP4R4 ANKDD1B CHST8 PLXDC1 GCLM ETS2 NPHS1 CTNNA2 SYT6 COLGALT2 IRF2BP2 ADGRA2 HNF1A FOXM1 TMEM114 PLAUR PAX7 KCTD19 ONECUT1 PROX1 CGNL1 TMEM35A HS3ST5 KCNC1 GPM6A C1orf210 NDST3 OLFML3 MAN1C1 CATSPERG HNF4G SEMA3D AKR1C1 CENPH CNTNAP2 IGF1 DES OVOL1 SLC15A3 HJURP ASPM SLC2A14 JAML NKX2-2 VWA3A POU2F2 RGS4 SBSN CCNB2 C11orf21 CCL3L3 RFX2 DLL3 DNAI2 INSL4 CFAP61 XIRP2 CXXC4 IL36G EMX1 HPDL GRIA4 THRB MTFR2 WNT10A MELK IGSF10 DUOX1 PITPNC1 SPATS1 LSMEM1 PENK CAPN13 DOK4 SLC2A5 TIMD4 LYG1 CH25H DMRT2 ANK1 CHRFAM7A ARC WNT8B MRM1 FYB2 KIF11 COL2A1 MORN5 GOLGA7B MAP3K19 NEUROD4 TBC1D26 SCN7A SLIT1 COX6B2 NR3C1 NUF2 KCNK16 SLC7A3 RASA4B CD96 HS6ST3 CRB2 HKDC1 CALB2 LGALS3 PTGS1 GNLY CFAP47 IDNK C3orf70 NXF2B SNTB1 EBF4 GALM GDF15 PEG10 HDHD3 RAD51B CACNA1E WNT5A TRIM29 LGI2 KRT23 CDC20 FOXG1 SNAI1 CRYM AADAT SIDT2 RASD1 ANKRD1 TOR4A ASIC1 NCAPG ANK3 IFI6 CERCAM LMX1A PLAGL1 PPM1E CCDC80 MIA2 CSGALNACT1 KPNA7 PRLR CLIP2 DENND2C NEFL PNPO CXCR4 GRAMD2B FAM3B OVCH2 IHH BACH2 BOC PAX8 ZWINT PTGES3L ITIH3 DRC1 PRF1 DCHS2 STK32A CACNA1C TESC CRIPTO TPH1 RNF150 SPON1 KIF12 LRATD1 SULT1B1 RASL11A GALNT5 NOS1 DNAJB13 PLEKHG5 RBMS3 LRRC53 BPIFB1 POLQ NR4A2 ZDHHC15 OR10A3 ADCY2 PTGDS CEBPA TLR2 SSUH2 ONECUT3 TNFRSF8 HSD17B3 SLC7A11 FANCD2 TGM4 BEAN1 CYP2E1 RUMY3 CYP2B6 RGS7 MYZAP COL16A1 TEX19 TTR RAD51AP1 FEV DSEL SLC60A1 TMBIM1 NKX3-2 SLC26A3 P2RY1 NTRK1 CCDC198 PRODH DMC1 TAMALIN OSR1 PLA2G2A GAL3ST1 FMO1 HBE1 BLNK TTLL2 PCSK1 MST1R CD22 LRP2BP NWD1 TNC CDCP1 SOX17 RUNX1T1 CDCA5 KLF9 TNFSF12 SERTM2 CHSY1 CSF1R GAL RAD51 KANK3 RAB27A FOXF1 C1QTNF12 OGN CAPSL CA9 GCNT1 NDE1 PAMR1 AMHR2 NEUROG3 CDKN1C MUC3A CERKL STX3 CIMAP3 CHGA AS3MT APOL3 NXPH4 SMIM24 CDH5 NSG1 PGA5 FAM13C PLG KNL1 ANKK1 FAM177B NTRK3 TH SLC44A4 TMEM86B IFI16 GLT1D1 MAMDC2 PLA2G4A COL20A1 PECAM1 MCM10 C8orf88 LPAR5 GPR183 SLC38A3 LCT C1QL1 GSDMB NR2F2 EMP1 KIF22 MCF2L2 RASGRP1 LHX2 MYH7 LGR4 SEC14L5 EDNRA SPOCK1 RARB FGGY KCNE3 TTC29 PLA2G12B SCG3 ITGA8 CD93 RAB3IL1 RSPH4A HNF4A ANO5 MCM2 CDT1 ERLN SI GPR27 MAT1A IGFBP6 ARHGEF15 HOXD1 ESRRG ZNF385D DRC11 ADGRG5 ESCO2 SHH EMP3 PIRT TMEM196 SCN8A EXOC3L4 ARAP3 HECW1 HOXB2 LAMA3 P2RX6 SCUBE1 KDR HOXB5 CDH17 DACH2 KRT24 SLC19A3 RNF186 TRPC5OS SH3RF3 TMEM158 USP12 CORO6 DIPK2A SYT5 TUNAR CA12 RACGAP1 DCAF12L2 MORN3 OVGP1 HES6 FGF5 PDIA2 DEPDC1 ARMC3 E2F1 TRPS1 TOP2A PPFIA4 CALN1 ADORA2A NFIA MMP2 CHCHD2 CFAP74 LRTM1 FOXJ1 MEP1A PRCD DOCK8 MNX1 ZNF253 CCNP SLC6A19 FLRT3 SLC6A11 NR1I2 CD99 ARPP21 PRDM16 FST CASR KCNN4 PRSS12 GJA5 PRR15 ZNF717 PCDHAC2 ATP8B1 NMRK2 COL24A1 JDP2 LRRC31 ZCCHC24 FBN2 SRRM4 CEACAM20 TMEM74B FOXO6 TMEM94 LIPG GPR160 LRRC15 COL22A1 KIAA0825 POC1A DUSP5 BRCA1 VWA3B FSD1L TEKT2 MUC1 ABTB3 CDK1 ST8SIA6 CNTN3 ABTB2 DOK6 SGCG LGR6 COL6A6 GAL3ST3 PDE2A HMGB2 CYS1 SLC7A2 ELMOD1 PRIM1 LUZP2 CA11 CPA3 C1QL4 PDE1A CNGB3 FBN1 HPN

Column: mmc2.xlsx-Table_S3-Unnamed_24
Genes (171): DAPP1 KRT80 MFAP5 SFRP5 SPINK1 SLC39A5 SRPX2 SLC9A4 ACADL TMEM40 CALB1 CALCR PPBP ATOH7 SUSD4 THBS1 KRT17 FAS SYNPR HCAR2 PTCHD4 GSTA1 MAP2 CXCL1 GPR183 PRSS23 DPYSL3 ITGA2 CXCL3 BRINP1 TMEM45B ANXA1 SERPINE1 SFN CDKN2B CKMT2 UGT3A1 CD274 CXCL6 BCL2L14 NPIPA8 DCLK3 OLFML2A WNT11 APOL1 TINAGL1 IL1R1 LYVE1 CYP2J2 GRID1 ITGA4 KCNMB1 ANXA8L1 ANXA8 FMN1 POPDC3 PCDH10 UPK2 SLC26A7 LEFTY2 TMEM154 CA2 POPDC1 COL4A3 FERMT1 FOXQ1 NRK RASGRP1 ASB9 GABRP MMP13 KCNJ10 HHEX SLC2A3 GAD1 COMP KCNK6 SLC15A4 ADAM19 CXCL5 PCDHGC5 TFAP2A FGF20 DAPL1 ITPKA NNMT ENTREP1 SLC5A9 IL1A EGF OXGR1 COL17A1 LGI1 GALNT17 PGM2L1 SCML4 RASGRF2 GC FAP A4GALT SOCS3 AFAP1L2 CBLN2 EYA2 WNT10A RND1 PTPRE CNTNAP2 GBX2 GPR87 RUNX1 PTGS2 CCL15 KRT7 NPAS2 ZNF135 ZNF382 TCIM OXTR PMAIP1 TFPI2 TAGLN FTCD CYP3A5 MEOX1 ANKDD1B PIK3AP1 GLIPR1 COL4A4 SEMA7A PTPRB LOXL4 CGB8 TP63 IGFBP7 TFAP2C ZNF486 LAYN EOMES JUNB VTCN1 ACKR2 PCDH1 MMP9 SYNPO ADRB1 SERPINB2 RGS10 NECTIN4 BATF COL1A1 LAMC2 PNMA3 MMP25 GFPT2 P2RY2 CYS1 MAP3K7CL ZNF671 BMP6 NHERF4 ADAMTS16 ROPN1L NIPAL4 MCOLN3 BHLHE40 QNG1 SLC2A6 SCIN TGFA ITGB6
